Source: Rummagene, which extracts columns of genes from supplementary tables. Genes are given as human symbols even where the study used another organism, and not in the table's order.

Genes (14): MMP2, HTRA1, E2F1, KRT13, THBD, IGFBP5, IL1R2, GAPDH, HBEGF, VAV3, CDH1, GJA1, S100A8, CXCL8
Column: ehp0114-000394.nxml--Gene
Caption: seen for 20, 19, and 29 genes in iAsIII-, MMAIII-, and DMAIII-exposed cells, respectively (**Table 3**)  Genes suppressed in HUC-1 cells after long-term exposure to MMAIII, DMAIII, or iAsIIICCL2COL1A1GJA1GATA6IGFBP5ITGB3MMP2MYLKNUP88PRKCAAKAP5CLK3MYCL1CEBPBCCNA1HBEGFDDIT3FGFR1RPUSD4PSMA3HIF1AC21orf4NSFODC1TXNL5THBS1HMGCS1MARCKSNDFIP2PSMB1PEX14PRSS11ALOX5APSMAD7TCF12

Genes (35): HMGCS1, NSF, ALOX5AP, ITGB3, TMEM50B, IGFBP5, MARCKS, THBS1, HBEGF, DDIT3, PRKCA, HIF1A, PSMB1, GATA6, CCL2, NDFIP2, MMP2, PEX14, TCF12, NUP88, MYCL, FGFR1, PSMA3, SMAD7, TXNDC17, ODC1, HTRA1, CEBPB, CLK3, RPUSD4, MYLK, COL1A1, AKAP5, CCNA1, GJA1
Column: ehp0114-000394.nxml--Gene_symbol

Paper: PMC1392234
